Source: Rummagene, which extracts columns of genes from supplementary tables. Genes are given as human symbols even where the study used another organism, and not in the table's order.

Genes (298): ACSL3, SLC35A1, ALDOC, NOX4, RIMKLA, SPTBN2, COA8, AJUBA, OLR1, APOBEC3F, ACSBG2, FBP1, ATXN2, ACOT12, INPP5E, MT-ND1, P4HB, SLC27A2, NME4, NDUFB11, GAD2, MAOB, COX6B2, PNP, RAB3GAP1, CCNB1, ENTPD5, DUOXA2, MPC1, ABCB1, MLYCD, CD28, ATP5F1A, SIRT4, ABCD1, CYP26A1, FARSB, CYP1A2, DUOXA1, C1QTNF12, ADCY7, SHPK, APOC1, MPV17, GDE1, ADIPOR2, TIMM17A, LOC102724560, MTHFD1L, PCK1, NDUFA13, KCNAB2, NNMT, FABP3, GCK, MEIS1, APOBEC3H, DNM1L, GPLD1, APOA5, ACOXL, CPS1, BLTP1, COX6A1, CYP1A1, CRYM, NEUROD1, IRGM, NMRK1, MTMR9, SDHB, RAB32, PITPNC1, CSNK1E, NTHL1, ATF4, NAA38, CCR7, NFS1, ACACA, PTGDS, LIPG, SLA2, PAICS, DPYS, ASS1, ARSI, KCNJ10, FGR, SLC7A5, AK6, PRKACG, COA6, FABP7, ACOT8, ABHD4, PEDS1, SHMT1, NUPR1, HADH, GDA, ADCY1, AMACR, BCKDK, ANGPTL4, SUCLG1, CES1, MT-ND5, PLA2G4C, GSTM4, IGF1R, CD36, MT-ND6, ALOX12B, SDHD, F2, PGD, MAP2K1, MLST8, RBKS, MECR, MGAT4D, PHGDH, AKT2, ATP5PF, SGMS2, MTM1, SUCLG2, CLEC7A, CYP4F11, BTK, ASNS, CREBL2, PSAT1, AGXT2, DPYSL4, GSTA1, ACSL1, LIPC, ALOX5, PAH, G6PC1, ACADL, SLC1A4, AUH, APOBEC3G, DGAT2, FTCD, PNPLA4, DHCR7, COXFA4, GYS2, GAPDHS, PDPK1, BACH1, CRP, GRIA3, G6PC2, B4GALNT1, MLXIPL, BAK1, PRDX1, SLC25A12, PLA2G4F, UBR1, ARSB, PRKAG1, CTH, NAA15, COX5B, ACAD11, MRI1, CXCL8, MACROD1, HIBADH, AOC3, PLEKHA8, ACADM, CAPN10, C1QTNF3, DHFR2, ACBD4, IDO2, ECHS1, NAGS, DRD4, ASPG, COX6A2, ASRGL1, PTGIS, ATP7A, FZD4, QDPR, ARF3, SLC27A4, CRAT, DPYSL3, ARG2, IDH3G, ALDH3A2, DGKZ, ZC3H12A, GALC, ADPRM, CASP8, EDN1, NDUFS2, LYPLA2, GBA2, SGPP1, CHPT1, GPC3, ATG5, ATP5F1C, PLCB1, PACSIN1, PHKA2, ITLN1, RAB38, NDUFC2, AOX1, DLD, ASPA, TTLL11, FMO1, OAT, PGAM2, GLA, OGDHL, DPYD, B3GALNT1, ETS1, PLA2G4B, SLC3A1, FFAR3, FBXL4, MTR, HNMT, MMADHC, ABCG8, SLC25A20, OSTN, SLC25A17, LDHA, ATP5PB, ATP5MF, PSMA3, DHRS7C, CPT1A, PLA2R1, NUDT16, NUDT18, PIPOX, MAPK14, PGM2, URAD, SLC29A2, PRKAB2, AKT1, MSRA, PIGM, APOC2, PLA2G10, AWAT2, ADORA1, DLST, GRAMD1C, AQP1, SLC27A5, AGPAT5, ENPP1, PDHA1, INPPL1, CNR1, SLC17A8, COX7A2L, ASAH1, DEF6, PPARD, NR1H3, KGD4, ADH6, MTHFR, MUSTN1, DUT, TST, ALDH6A1, ACOX1, UQCRC1, NMNAT3, DTYMK, PPARA, GNB3, XDH, NDUFA1, ZFYVE1, HK2, SELENOS
Column: BLOODA_ADV-2025-016155-mmc2.xlsx-Supplemental_table_3-Unnamed_14

Genes (284): PLIN5, ATF4, PHKB, OSBPL8, AJUBA, P2RX4, NUP62, CPT2, ST3GAL1, EBP, SHMT2, ALDH7A1, TDO2, PRKAG2, CBS, FABP1, ACOT7, NCSTN, IGF1, MRPS14, ALOXE3, AK7, BHMT, BUD23, PFKL, SGPL1, INSR, CDA, PDHA1, ZC3H12A, ACSL3, ACACB, CASP9, RIMKLB, CRAT, BAX, PSMA4, LYPLAL1, HTR2A, SIRT6, SLC25A31, GOT1, DPYSL4, NDUFB10, GBA1, HIBCH, FOCAD, NMRK1, NME5, ARF4, MIF, INPP5F, BLTP3B, BDKRB2, MDH1, PITPNM1, CYP26A1, DMGDH, SLC27A5, GLB1, DRD1, FHL2, NDUFB4, MGME1, FLT1, NAA16, ENTPD7, ATP5MG, BID, DUT, NUDT5, OTC, B3GALT1, APOC2, PPARD, CLIP3, SCP2, GYS1, HINT1, RAB3GAP2, PARP1, NAA50, GPX2, PIGN, ABHD5, PNP, G6PC3, ARNT, CLK2, PLA2G12A, PGLS, BSCL2, C2CD2L, GFPT1, ZNF205, AKT2, GRIA4, APOBEC3H, EHD1, AWAT2, CPT1A, SLC25A13, NUDT18, SCARB1, FOXO1, MACROD2, DBT, PPAT, HMGCS1, ADSL, GADL1, AHCY, ADGRF5, APOE, GLS, MTHFD1, HES1, ATG7, NNT, BCS1L, NDST2, IMMP2L, PLIN1, ACAD10, TXNIP, EIF6, CEACAM1, MTR, MT-ND6, TSPO, FABP9, GARS1, CRYAB, LRRC8A, NBN, AVPR1A, OAT, ADCY8, MAP3K1, GBP5, DTYMK, ABCD1, NTSR1, SQOR, ASL, PRKAB2, SKIC3, CDK1, PSPH, HIBADH, CAD, DDIT3, OCRL, NFU1, UBR2, NDUFA2, ALOX15, TST, DUOXA2, DOCK2, ABCB11, TTLL12, ALDOB, PRKCE, GCSH, RPE, ATP5PD, COA8, GART, QDPR, MBP, BCAT2, COX6A1, DPYD, MLYCD, APOBEC3G, SLC27A4, GBA3, ASMT, PDE8A, MED1, MTOR, AREG, B4GALNT1, PRKCA, ATP5F1D, UPB1, GDPD1, PLIN2, ADH4, NDUFS1, COX6A2, PLA2G5, CD34, PLA2G4F, PGK1, MCEE, APOA1, VHL, OGDH, PLA2G3, GPT, HMGCS2, ATP5PO, BCL2, AOX1, THRSP, CRLS1, ACE, NDUFA10, CYP1B1, NMRK2, CRP, SLC3A2, PHYH, ADCY2, LPL, DGUOK, TSTD1, IL4I1, PSAT1, ACOT2, PIK3C2B, NDUFA9, MT-ND3, GPX4, ACSL1, IARS1, ERFE, PPARA, STMN1, ASAH2, TNFSF11, RDH12, LCMT1, CYP27B1, FFAR2, ACADL, DDC, TAFAZZIN, MPC2, MTTP, GAL, SLC1A5, ACAD11, ATP6V1E1, RAC2, OXSM, TALDO1, SLC44A4, GSTA5, NDUFC1, SLC38A1, ARSJ, PEA15, IPMK, F7, MSRB2, MTAP, SIRT2, RIDA, ACO2, SOCS1, MTHFD2, ACOT11, AKT1, SIRT5, PGAM1, SGPP2, SDHC, OGG1, CEL, LAT, OXA1L, APOC3, ARG1, CYP1A1, SUCLA2, MTMR1, COX6C, YME1L1, LPIN1, ASNSD1, PEX1
Column: BLOODA_ADV-2025-016155-mmc2.xlsx-Supplemental_table_3-Unnamed_15

Genes (279): AGPAT1, PRKACA, ALDH1B1, FBXW7, PRPS1, ATM, MSRB3, IPPK, NAA80, DGAT1, ALDH9A1, PCK2, DFFA, RABL3, GFPT2, ACACB, PLIN3, NT5C, IDH3A, FGF19, GOT2, ECH1, SIRPA, FABP2, SEPHS1, PNPLA2, MTHFR, CYBA, TXN2, PRKAG3, HK1, CEP55, UPP1, AKT2, SLC1A6, SLC27A4, PID1, SORL1, PLA2G6, MTHFD1, OGDHL, ADCY3, SPHK1, CRY1, CHCHD2, CTNS, TAT, PGM1, IGF1, NOTUM, ACAA1, PKIG, COX7A1, APOE, B3GALT2, ELOVL2, PPP1CC, RDH13, NME2, CNDP1, PNP, NMRK2, SGPP1, PFKM, ACADM, MRPS16, ATP6AP1, KARS1, PLA2R1, CYBB, ALOX15, CARTPT, RGN, INSRR, GRID1, ARG2, GDPD3, DGAT2, ATP5PF, MAPK14, MTRR, HTR2B, BUD23, LAT2, HIBCH, ATP5F1E, ZC3H12A, MECR, ACOT4, NDUFAF2, ODC1, CPS1, PIGO, GLRX, BAAT, MTMR2, SLC25A4, INPP5J, CLTCL1, SDHD, GALT, ACAD9, POR, NAA20, PSPH, SIRT6, ARV1, ASRGL1, DTYMK, CSF1R, PLA2G12A, THRSP, CYP2B6, BHMT2, SLC18A2, APOA2, NDUFC2, ENO1, PDK2, CBS, FLT3, ANG, LRP8, SDHA, CYP26B1, IL10, APOC3, HMGCS2, MDH2, C2CD2L, ABCD1, MEF2A, MTHFD2L, MIEF2, NME6, NAA60, COX6B1, ABCB4, CHMP5, PKM, CYP1A2, GOT1, ACOT1, SUOX, GAMT, WIPI2, PGAM2, ARNT2, FGA, BCKDHA, NDST1, BCHE, PAWR, DGKA, SPR, AIMP1, PHKG1, GCLC, ANXA3, QPRT, NDUFV1, JUNB, SLC25A13, RPEL1, PLA2G12B, NCOR1, ENPP1, PYCR1, ASS1, MT-ND1, PDHA1, PITPNM2, DPYSL5, MTOR, BBC3, LRRC8C, TTLL13, NME1, HPRT1, PIK3C2A, CAD, NPC2, PLTP, GBA2, PRTFDC1, ALDOA, ACACA, RIPK1, CLIP3, C3, BOLA3, STXBP3, DLD, NDUFS2, GGT1, GALR1, NDUFA12, PCCA, DUT, MTAP, NDUFS8, ACAD10, PDK4, PSMA5, JAML, GCG, TKT, ACADS, INMT, ACER2, ADCY9, GAPDH, CASR, COX11, NDUFA10, CYP2C19, CROT, SCP2, MAP2K6, NDUFA3, ME1, NDST3, SOCS2, THNSL2, SHMT1, ARSK, SLC27A5, ATP6V0E1, SUCLG1, CERK, GLS2, PPARGC1A, IYD, ELOVL5, AGK, SLC19A1, PAX2, NUDT9, GATB, CD40LG, EPHX2, CDADC1, GLDC, APOBEC3H, AK8, PTGIS, ABCC4, PRKCB, ST3GAL2, FFAR1, CYP2E1, ATP6V1E2, SDS, COX15, SLC25A18, PGAM1, GSTM1, ADSS1, CAT, PPIF, ATP5PB, GPX1, B3GALT1, GK, PEX16, PCK1, COX6A2, EARS2, EDN2, HMGCL, SLC43A1, SLC47A1, GLA, CYP1B1, AKT1, INS, TSPO, DNM1L, DDIT4
Column: BLOODA_ADV-2025-016155-mmc2.xlsx-Supplemental_table_3-Unnamed_16

Genes (266): ECH1, PPARA, NAA80, AGMO, DDO, DUSP3, ST3GAL3, HMGCLL1, ACOT6, PIGP, INSR, CCL5, AKT2, DECR1, ECHS1, SLC1A7, HMOX2, GCLM, EP300, PIK3C2B, IGF2, ENPP3, GLB1, XDH, SAMHD1, COXFA4, DGAT2, CRNN, SERPINB6, PSMA6, COX16, SUCLA2, PRKAA1, APOH, PGP, CYP4A11, AK9, IRS1, CRY2, MAPK1, HADH, ASAH1, LIG3, SLC25A41, ATP7A, OSBP, ENPP4, CHMP6, LRRC8D, PPT1, FABP3, AGPAT2, ZNF277, B3GALT2, ERH, SLC2A1, PGM2, ASNS, SEPHS2, COX7A2, CRY1, CYP2C9, CWH43, MTR, BCKDHB, BID, HMGCL, MLYCD, DFFB, CD36, GM2A, SESN2, IL10, NAA25, TTLL2, NADK2, AKR1A1, SMS, ANXA1, COX6B1, PPARGC1A, GPI, RPIA, SLC43A2, PYCR1, CASR, DDC, HADHA, SIRT3, DGKB, ELOVL3, RPE65, GLUD1, ADIPOQ, ATP5PD, SLC25A20, ERFE, RGS2, KMO, GATM, PNPT1, SIRT7, GNMT, CYP2C8, SLC25A22, ENTPD1, BBOX1, GK2, ACOX3, NNMT, MAPK3, GRID2, HTR2C, APOA5, GCK, ABCC1, UPP2, ACSL1, STAB1, CAV1, NDUFS7, PYCR2, TRAP1, ATP5PO, NDUFS4, SDSL, ME2, GLA, CAPN5, ACAD11, SUCLG2, MAP3K5, CBS, TDO2, TXNRD2, PSAP, SLC25A32, BMAL1, MYO5A, MEF2B, MAT1A, PPARD, MT2A, CYP1A1, HSD17B10, GDF9, ABCD1, AZIN2, PLA2G4B, PDK2, CNRIP1, PNP, PGD, MTHFD2L, MPV17, ATP6AP2, SGPP2, CYP1B1, PLA2G1B, CYP26C1, NBN, ACOT12, PGK2, COX6C, PHYH, AOX1, GOT2, DTYMK, OTC, PRKAR1A, APOA1, ASS1, ATP6V1G1, MTAP, AIMP2, CREBL2, KARS1, FADS1, SDHB, TPI1, ADCY5, PFKP, GAPDHS, CPS1, FGB, PRKCB, PRKACB, PLCB1, BMX, PEX19, ISYNA1, ITPA, CDA, ACOD1, PHKG2, ACOX1, ADSS2, MAPT, NDUFB3, ID3, AVP, TAT, NME2, CD9, APRT, CYTH4, INPP5K, PTK2B, PRTFDC1, CPTP, PITPNM3, FGF21, NME7, NME1, LAX1, TNF, FYN, GFUS, CRYM, NDUFA13, PLIN5, DLAT, TIMM17B, PAH, BCL2, ARSL, SPHK2, SMUG1, PCCB, CPT2, PDK3, OXSM, CERT1, ATG5, KBTBD11, ACADL, PPP1R2, RB1CC1, UQCRC2, COMT, CPT1A, NT5C1A, RAC1, B3GALT4, SCAP, PLA2G2F, CYBA, ACTN3, EDN1, NTSR1, OGDH, PDHA2, FITM1, NDUFAF5, GSTM2, NDUFC2, DECR2, GPCPD1, PCK2, AKT1, SCARB1, CIAPIN1, HK2, SOCS3, MTMR3, GATC
Column: BLOODA_ADV-2025-016155-mmc2.xlsx-Supplemental_table_3-Unnamed_17

Genes (252): SUCLG1, CYP2E1, GOT2, SGPP1, CYP1A2, DBI, DAGLA, INPPL1, HSD17B10, GCSH, ACOX2, ELOVL4, LCK, IRS1, FFAR1, CDKN2D, PIK3C2G, GHRL, NME9, PDK3, IVD, ACP5, CHKA, LRRC8E, GAD1, NT5C3A, SOX4, MEF2C, NDUFA2, PET117, CDADC1, NME2, PNPLA2, HMGCLL1, KYNU, ELOVL6, POMT1, CTSA, GPC3, ZNF205, AK1, DIABLO, SLC6A12, COX6B1, SPHK1, ALDH2, GCDH, PRKAA2, PSMA7, NDUFB2, HADHB, GRIK1, EDN1, OSBPL2, BCAT1, TICAM1, ACOT7, ACOT12, TOP1MT, HEXA, DGKD, CISD1, ATP5ME, MAPK8, FGG, NNT, ACSL5, GLUD2, ACBD7, CYP2A13, ELOVL2, SLC22A2, SLC7A5, TBPL1, CDA, SLC25A21, MLST8, GPX3, PDGFRA, SFXN3, ATCAY, CYP2C19, PRKAR1B, CPT1A, APOC3, COX20, IRS2, GFM1, MAP2K6, INS, TXN, PRDX6, PYCR1, KIT, CDIPT, SETBP1, NDUFS6, GMDS, SDHC, HK3, GLUL, PPM1B, CCDC186, FTCD, ATP7A, OGDHL, SHMT2, GSTT2, FGF19, RPTOR, RHOA, ASS1, CBR4, PGLS, ZFP36, TRAP1, NDUFAF6, GH1, ENTPD3, CYP4F2, PNPO, ADCY6, MTMR4, MAT1A, BCL2, FABP4, XDH, PLEKHA8, MVD, NUP214, SPX, DLD, HK1, ACAA1, CCR1, HAO2, PDK1, SLC38A7, ATP6V1G2, NEU3, PLA2G2A, MAT2B, SOCS4, AXL, KDSR, ENDOG, BCL2L1, DGKA, PNP, GNMT, ENTPD1, STAB2, DBH, SFRP1, BCR, CARM1, MFN2, NDUFA5, ELOVL5, CD177, CD320, CETP, TTLL3, MRM2, SVIP, COX6C, GCAT, AMPD1, ECI2, CKB, TAT, PTGDR, IDH1, SERINC3, HARS1, MTR, ABCC10, MTHFR, NAA30, FBP1, SLC25A42, ALDH18A1, ACOT9, ASAH2, NFS1, ST3GAL4, MTOR, MLYCD, AKT1, SLC46A1, PEX3, CYP2C9, B3GALT5, IL1B, GCK, PRPS1, PLA2G12B, SMPD1, BPGM, AGPAT3, PIGQ, LARS1, DDB1, MTRR, PYCR3, FITM2, COX11, BCKDK, GK3, ABCD1, COX7A2L, COA6, ADIPOR1, G6PD, SHMT1, DCXR, APOA2, NDUFC1, PPP1R3C, PDP1, ACADL, ADIPOQ, HADH, PLCG1, DDI2, SIRT6, DDO, PPP1R3D, PDK4, ITPK1, NT5E, ASAH1, B3GALT4, NT5C1B, ATP5PF, AGPAT1, SDR16C5, PFKM, PDHB, SORT1, HADHA, CD36, CRYBA1, LIPT2, PTGIS, AUH, ABCC4, MDH1, PPARG, DMAC2L, GADD45A, COX7A1
Column: BLOODA_ADV-2025-016155-mmc2.xlsx-Supplemental_table_3-Unnamed_18

Genes (243): GPT, GLDC, TTLL4, NAA35, CYP4A11, SPHK2, NDUFS1, S1PR1, ASAH2, AGPAT4, DAGLB, DCT, PIK3C3, ADAM15, ACADM, VAPA, ENTPD4, SLC6A14, STRA6, SDHD, PRKAR2A, CDS1, CSF1R, ADIPOQ, GTPBP3, NDUFA6, FABP5, PRDX3, SLC3A1, MTFMT, PRPS2, MVK, GRB10, MARS1, NAALAD2, INPP5F, PYCR3, IRS2, GOT2, PEX5L, CCNC, CD36, EHHADH, NDUFS5, ULK1, PRDX2, ATP5MF, IVD, BCO2, CDADC1, VLDLR, PIGS, NSUN3, IL1A, COX4I1, SERINC5, PHGDH, TAT, HSD17B10, PRXL2B, PNPLA3, GLUL, FTO, GIP, TNF, GK, ALDH3A2, NEU4, NT5C2, PDHX, MIF, SHMT2, FFAR2, TSPO, NDUFAB1, GPR37, MDH2, B3GALT6, FIS1, COX7A2, GCKR, ENDOG, GZMB, AUH, TYMP, DLST, COX15, PRDX1, SLC4A1, ABCB7, CCR5, SLC25A23, CYP2A6, IDH1, PLA2G4F, PNPO, SOX9, LOC102724197, CLU, ENPP7, DGKB, CREB1, FBXL4, LALBA, MTMR6, PLA2G4B, ACOT4, UPP1, CPTP, CKM, ACOT8, OCA2, ITPKA, PRKCE, AK2, TPI1, CDK16, ELOVL5, AQP7, PLA2G10, PREPL, PFKP, GPAM, HMGCS2, NUDT12, ALOX15B, MTR, CYP2J2, BCKDHA, HARS2, AGPAT2, COX7A1, GLO1, TK1, ADCY8, NDUFB1, TDG, GGT1, COX10, ACSL3, AMPD2, DHRS4, MCCC1, NME3, PPARD, CYP3A4, FLAD1, GRIK2, SLC25A12, LYN, B3GNT5, PTGIS, OGDH, SREBF1, SOCS5, MEF2D, FGF21, COQ9, EGF, INSR, EDN1, CEP85L, B3GALNT1, COQ2, PC, NDUFA3, CETP, SLC37A4, NEU1, GMPPA, SHPK, BAK1, ACOX3, MRPL12, EDNRA, PRPS1L1, CPT2, PSMA8, MTM1, SLC27A5, ATP6V0E1, CMPK1, LYRM7, UCK1, SYK, CRAT, IRS4, CYP2D6, DGAT2, NFE2L2, SLC25A5, SLC7A8, PRKAB1, COX7B, ST3GAL5, SUCLG2, FBP1, PTPN2, KCNK4, HAL, CYP1B1, BCS1L, MT-CO2, POMT2, ENTPD3, PDGFRB, ACOT9, PYGB, TXNRD1, PLA2G2C, NQO1, SELENOS, ABCC11, DPM1, BCAT1, WDTC1, DGKE, NT5C, ELOVL4, MFSD12, MLYCD, SPHK1, PLTP, MPST, ATG14, COX7A2L, LDLR, ATP2B4, HEXB, BCL2L11, ALDH6A1, ALDH4A1, HK2, NFATC1, MTOR, ATP5PO, ACR, DPYSL4, GRHPR, CEACAM4, ADIPOR2, ODC1, GAD2
Column: BLOODA_ADV-2025-016155-mmc2.xlsx-Supplemental_table_3-Unnamed_19

Genes (238): NDUFS2, PNPLA8, FADS1, STAT3, PRKAR2B, SHMT1, GRHPR, COX7A2, NUP133, ACADM, DGKD, NQO2, ABCC2, SARDH, PDK3, COX11, PGM1, MPV17, PGAM1, SMPD1, KIF5A, HACL2, MDH2, RBKS, PPARG, SLC7A13, HDC, ADRA2A, MCCC1, ACOT9, AGPAT3, ENOPH1, TALDO1, DUSP3, ADNP2, QRSL1, BCAT2, BSG, COX7A2L, CPT1A, JAK2, SIRT6, SLC25A51, SHD, ALDH3A1, MRPS14, ELOVL2, ADPRS, CMPK2, PRKCZ, PIGT, COX7C, GPX6, PXYLP1, PRNP, NT5C3A, CPT1B, CAD, GCH1, TTLL5, AGPAT5, ITPKB, PYGL, STAR, DUOXA1, GOT1, SDHC, GLDC, PLTP, PPFIA4, SLC6A15, MAT1A, GPAT2, ACSL1, B3GALNT1, PRDX1, OXA1L, ALDH6A1, HK3, TTR, ACBD6, PPIA, MAL, NDUFA7, ELOVL3, NT5C1A, SLC3A1, TYMS, CRYM, PC, PLA2G2D, NME1, BOLA3, GSK3A, PRPS2, IL1B, NFATC2, FIS1, AMPD3, TYMP, ATM, SMS, ENTPD5, COX16, MICOS13, TPM1, LCT, PDK1, MTRR, MRI1, NUDT7, FOCAD, NOD2, HAAO, PAH, PTGDR, ISCU, FFAR3, PEX7, SKIC3, INS, ABCD1, NADK, DPM2, BCL2L2, ST6GALNAC3, SOAT1, HDAC6, AGT, COX7B, GPC3, TP53, LDLR, MIF, COX17, BCKDHB, ENPP1, COX5A, DDHD2, CFTR, SDHA, DGUOK, CYP2A7, AKT1, GFPT1, UCK2, MYBBP1A, NTSR1, MTHFD1, PARK7, NAA38, PRKAB2, BCR, DGKQ, AKT2, AGTR2, TNF, PCK1, ACADS, GYG2, NDUFA5, UPP2, CDS2, ST3GAL6, SLC25A13, BCL2, LPCAT1, CD36, ESYT1, HACL1, CAV1, CP, PARP10, GLYCTK, CKMT1A, NDUFS4, SIRT4, DDC, NDUFS8, IRS1, IARS1, ITLN1, ECE1, CEL, ACOX2, HILPDA, FOLR1, PHYH, PPARGC1A, FLCN, CPEB2, CYP2U1, B4GALNT1, MCCC2, GNPDA1, OPLAH, ST3GAL5, MT-ATP6, PIK3CA, CYP4A11, PNPO, MSR1, MTMR9, ELOVL1, THBS1, GRIK3, B3GAT1, HAO1, SOCS6, TK2, DGKG, CIDEB, NME3, ATP5MG, PLA2G4F, ACSBG1, PRDX2, GMPPB, CYP2C9, BCAT1, MTMR1, CSF3, SPHK2, PRODH, NT5E, B3GALT1, ZNF205, ACOXL, PINK1, MRPL18, PPP1R15A, PSMB1, NEU2, HMOX1, XIAP, NME4, AK4, ANXA7
Column: BLOODA_ADV-2025-016155-mmc2.xlsx-Supplemental_table_3-Unnamed_20

Genes (234): NNMT, SMS, UCKL1, CYP4A22, MPV17, KIF12, HGF, TIGAR, TGFB1, UMPS, ANXA1, CYP27A1, CTH, OCRL, NME4, SPTLC1, TFR2, ASAH1, ACSM1, GNMT, CA5A, ENPP4, SLC16A3, CYP2B6, URAD, CKMT1B, GRB10, PYGM, PIM1, SLC25A15, COX6B1, ESYT2, ACADVL, PTGER4, MINPP1, GCAT, ACOT7, PLA2G2D, SOAT2, MALL, COX7A2L, AGPAT4, SLC25A52, RUNX2, APRT, INHBA, DUOXA2, TNFSF11, HADH, LPL, B4GALNT1, ST6GAL1, SLC25A33, LDHA, MT-ND2, HEMK1, COX15, RAC1, GRIK4, COX8A, LRPPRC, PDK2, LPIN1, AVIL, NDUFS7, B4GALT3, PSAT1, PLA2G2E, DGKE, GLYAT, NT5E, BCKDK, SKIC3, NEU3, EDN1, GAPDHS, PLA2G4C, NME5, ENTPD6, NT5C1B, BHMT, NDUFS3, TYMP, SLC25A13, ADRA2C, COX7B2, PGAM2, GGT6, MRPL19, DECR1, MTAP, BCL2L1, ECHS1, UQCRC1, PSMB10, HIF1A, HAO2, PRELID1, ACAA1, RAB5A, BCS1L, SMPD2, ATP5PB, NUP210, IVD, AGTR1, CTNNB1, XDH, NFATC3, ALDH7A1, DAB2IP, TRMU, HK2, PLA2G4A, ERFE, ADTRP, FAH, PGK1, GOT2, PPM1K, RBKS, RARS2, CES1, MTMR10, PER2, TYMS, GLTP, DGKH, COA1, GAMT, GNPDA2, CLN3, NUDT8, TREM2, BCL2, PCSK9, FOLR2, FBP2, CLTRN, MRPS16, ACSL1, RAB1A, COX6A2, TYSND1, STAT3, STXBP3, UGCG, NUDT1, PIK3CB, HOGA1, GABARAPL1, PARK7, PRKAB1, TNFRSF1A, SDHD, MCCC2, PLA2G12A, GPD2, NDUFS8, PCK1, SRM, PCK2, AJUBA, HAGH, CEPT1, AK5, IRS2, CYP2C8, DPM3, TRPM2, G6PD, ACOX1, BECN1, KLF15, FOXO1, UCP2, SHMT2, UGT8, LCK, CDK19, IKBKE, NDUFA8, B3GAT2, NADK2, ELOVL5, MAOB, ABCD1, STARD3, MECR, NDUFA6, PTGDR2, SESN2, MGAM, PARP14, ATP1B1, B3GALT2, IGF1, ACP3, CPT1A, NCOA1, PLOD2, SLC6A18, MGST2, PPID, CYP4B1, GNE, RPE, LIPC, NME1-NME2, COX5A, MIPEP, TTLL6, GFPT2, ENPP2, FADS2, CPS1, COX4I1, KAT2A, ABCC3, GSR, IARS2, ALDH1A3, NAA50, IL6, MT-ND1, P2RY12, CYP4A11, BCKDHA, SOCS7, DYRK2, PRKACA, GYG1, PIGU, MTHFD1L
Column: BLOODA_ADV-2025-016155-mmc2.xlsx-Supplemental_table_3-Unnamed_21

Genes (229): CKMT2, GLTPD2, ACLY, PTGDS, SLC25A44, NAGA, AGTR2, PAG1, NME2, NDUFS4, XDH, MTR, TTLL7, RAC1, COX8A, ENTPD8, NT5C2, CD36, PRELID2, PLTP, COX7B, CYP4B1, PIGV, FABP1, CXCL16, NDUFS6, DGKG, MECR, TAT, PTGES2, NDUFS7, MRPL3, PAWR, PCBD1, NUDT19, NDUFS2, COX7A2L, CPS1, CYP4A22, NME5, NDUFA9, SPTLC2, ACAT1, UNG, PKM, BMP7, GNMT, PARP16, MFSD2A, CYBB, HADHB, BCKDHB, ATP5PD, KARS1, TTC39B, ACSM2A, PTGFR, IER3, PSPH, ENPP6, LIPG, ELOVL4, INS, SLC30A10, ALOX5AP, RPEL1, HK2, NLRC3, ACSBG1, LDHAL6B, FOLR3, SDHA, ACP5, PIP4P1, KCNQ1, PCK2, IDO1, RIPK3, MTMR12, B3GALT4, ATP2B4, PLA2G2F, PDHA1, ACTA1, MAOA, COQ10A, CYP51A1, CAD, AGPAT5, FOXO3, AKT1, AGPAT1, CDK8, CRMP1, RAB1B, PIK3CD, CHRM1, MTHFD2, NT5M, HOMER3, ABCC4, PLA2G4A, UGT1A8, CD177, DGAT2, OARD1, MAPK14, IRS2, COX5A, ATIC, SLC25A4, EHHADH, COX7C, PRKAA1, TNF, NNT, PRAF2, SDHB, GNPDA1, DGKI, PGAM1, GOT1, BPHL, NDUFA7, CYP7A1, CPT1B, ST6GAL2, ALB, SNCA, MIOX, NFATC4, HAGHL, BMX, CD4, AHR, PRDX5, NMB, CYC1, SPHK1, ACAA1, AWAT2, UMPS, IL6, MLYCD, ACAD9, SLC19A1, ANXA1, MRPL16, TKT, KAT2A, GSK3A, ABCC1, BID, EP300, SLC25A18, KAT2B, MT-ND2, CPB1, SRM, NAA60, ALDH9A1, CIDEA, PAPSS1, SLC6A19, GBA1, ASAH2B, CBS, DCN, B2M, ESYT3, HSD17B4, AK7, UCKL1, UGT8, GRIK5, COX4I1, FOXO1, ELOVL5, ALOX15, MT-ND3, PLOD3, PRKAB2, RPS27A, CHAT, NME6, PRKACB, RETN, LIAS, STARD4, HAO1, HNMT, TFPI, PRKCD, MCCC1, BIRC2, B4GALT4, CMA1, PFKL, MRPS23, WDR81, CERK, FABP5, HADH, SRR, LIPA, PGAM4, LIPE, NEU4, PSMB11, ACSL3, GPX5, LAG3, GLS, IGF1, RPE, SLC25A53, F2, ACSL1, B3GAT3, GCK, HSP90AA1, FASN, PDK3, PDGFB, TSPO, CYP2C18, NDUFS3, NRF1, SLC7A7
Column: BLOODA_ADV-2025-016155-mmc2.xlsx-Supplemental_table_3-Unnamed_22

Genes (220): SUCLG1, NEU1, SARS1, IDO2, LCMT1, UPB1, GOT1, SMARCD1, NDUFS1, HK2, NDUFAB1, GCDH, MMUT, CHRM3, MAOB, KDM5B, INSR, CDO1, BPNT1, AICDA, FFAR4, SLC7A7, TTLL8, PDGFRB, PLPP1, PGAM1, BECN1, COX7B2, ACVR1, PC, PDK2, CBS, ACOT7, PPFIA4, TRIB3, PSEN1, SCO1, CTPS1, DGKQ, PCBD2, SLC25A6, B4GALT5, CPT1C, RPIA, LIPT1, GPX7, PLA2G12B, ACSBG2, PSMB2, GNPDA2, MRPL17, RPEL1, PDK4, SDHA, NDUFA8, ATP5PF, PNPLA3, CAD, IL13RA1, ELOVL3, B3GNT2, LDHA, ACSL1, DBT, GIT1, SAMD1, PTGES3, MRPS14, DDR1, PARP4, NDUFS7, DGUOK, KLRK1, MT-ND3, FAAH, PIGW, ALOX15B, NAPEPLD, PFKM, NOS1, ITGAV, ABCD1, FABP3, BMP7, B3GNT5, COX7B, CTNS, ACAT2, UGCG, PIP4P2, RPS6KB1, ACAD11, GNPAT, COX8A, MTMR14, GRIN1, KAT2B, FOXRED1, GART, LEP, COQ10B, NDUFS5, LDHB, FDFT1, AMD1, GOT2, CPS1, CD320, HSPB6, NOCT, TP53, PLCG1, GIPR, LPIN1, RAMP1, CYP7A1, CPT1A, INS, NDUFS2, PIK3CG, PRKAA2, GLS2, CFH, CPB2, ALOX5AP, COX6B2, MT-ND1, GSK3B, PI4K2A, BNIP3, PPARA, MIF, JAK2, MLYCD, UBA52, GPM6B, MPST, CYP51A1, AKT1, AJUBA, LIG3, NME6, AKT2, PDGFRA, MCCC2, GADD45A, CHD9, PGM2, VDAC1, ST6GALNAC1, CERS1, UPP1, MMAA, SARDH, MATK, GALC, SLC25A13, STARD5, DGKH, WDR91, CYP4B1, SLC25A2, CD177, SMAD3, CYP1A2, LARS1, PRELID3A, NME7, CYP2C19, AHCYL1, CYP8B1, TXN, F2RL1, ACSM3, ECH1, TPM1, TALDO1, PGAM2, BLOC1S2, PLA2G3, PLA2G12A, SPHKAP, ACADS, MSH2, EGLN2, PDHA2, OCRL, GLUL, GRAMD1A, PTGES, ITPA, PLA2R1, HP, TNFRSF1A, PAPSS2, MGME1, MTRR, NR1H4, NT5E, NME3, MID1IP1, COX4I2, COX6B1, PRKACG, NAA80, PYCR1, MTHFR, COX5B, STRIP2, SLC6A20, DPP4, HPRT1, CYCS, ALDOC, EPM2AIP1, LYRM4, CHKA, NUDT12, MEF2A, ALLC
Column: BLOODA_ADV-2025-016155-mmc2.xlsx-Supplemental_table_3-Unnamed_23

Genes (210): ICMT, MTHFD1, CYP1A1, MTMR2, NOS2, GLUD1, CERS2, HAAO, FGF19, DLD, ADCK1, NOX1, PARP6, GRIN2A, MLYCD, NDUFA6, SLC6A6, DHCR7, AIFM1, PDP1, FDPS, INS, PDCD10, MTHFS, PIK3AP1, TAOK3, PRKCD, PDHB, IRS1, LEP, PTGFRN, PLPP1, DGAT1, ELOVL2, PIKFYVE, LARS2, MECR, PNP, NR0B2, GPD2, RGS2, NTSR1, PSMB3, NDUFS1, GPI, FDFT1, AMDHD1, CHKB, PTMS, SDHB, NUDT19, PPIF, DAO, LEPR, NR4A3, AGXT2, G6PD, QDPR, PRKAA1, PDGFRB, PFKP, ST6GALNAC2, IRAK1, MARS1, GLDC, PLA2G10, CDA, B3GNT3, GPD1, NUDT1, SLC2A10, CTPS2, PPP2R5D, CYBB, SLC28A1, MTMR1, DBT, ELOVL5, ITGB3, ACSL6, TARS2, COX7B2, EARS2, COLQ, NDUFS4, PIGX, PLA2G4C, TIMM22, LDHC, PTGFR, BTK, NDUFS6, DGKZ, ZNF445, INSR, MT-ND2, ACE, PDK1, ACOT11, CHRM5, SLC25A13, CRP, ACSL5, ACBD4, COX8C, UBB, CYBA, BNIP3, PSTK, GOLGA7, HNF1A, SUCLG1, CPT1C, COX11, FPR2, SESN2, GRAMD1B, AKAP5, MT-ND1, SYK, NME4, LDHAL6A, MT-ND4, CRYAB, B4GALT6, COX5A, NME1, LCMT2, CPS1, ITPKA, FGF21, SLC25A10, UGT8, CYP4F11, TRAP1, ESAM, APOC1, PHGDH, SLC25A22, DDR2, VAV2, RPIA, AFG3L2, PLA2G4A, NME7, OR51E2, TSPO, NR1H2, ANGPTL3, CYP2E1, NDUFAF1, ALOX15, NME9, BMX, B4GALNT1, ATP5PO, COX6A1, ECSIT, MIEF2, PGAM2, GOT1L1, BPNT2, PRKAG1, CFLAR, CPT2, COX7C, ERFE, NMT1, UPP1, PI4KA, ABCD1, AMPD1, ANXA2, ALDOB, SCARB1, MRPS2, GPX1, NEU2, CYP2A7, CLOCK, RPTOR, ALDH5A1, GPR37L1, PPP3CA, LPIN2, ACSF2, PPARG, NDUFS8, PRKCE, ADAM15, PRELID3B, CYP2C8, ABCD2, PLPP2, GSTZ1, PIK3R4, LIPT2, CPT1A, PPARD, NDUFAB1, GNPNAT1, PCCA, IL4I1, COQ9, GBA1, TKTL1, ABCB8, TTLL9, UPP2, DGKI
Column: BLOODA_ADV-2025-016155-mmc2.xlsx-Supplemental_table_3-Unnamed_24

Genes (201): WDR35, LEP, SCO2, C20orf173, OXA1L, DAO, CRY1, GBA2, COX5B, MTR, ATG5, PPT1, FBP1, CYBA, PLPP2, MPV17, GNPAT, PDP2, GRIN2B, FXYD6, IRS1, ST6GALNAC3, FLT3, BPGM, MDH1, INSR, NUDT7, CYP2A6, CLC, ACSL6, PARP8, AMT, AKAP8, HEMK1, GAMT, MTMR2, NDUFAB1, RAB18, PLP1, CD34, ACSL1, ALDOA, SQOR, TALDO1, NFE2L2, COX10, CYP4F2, B3GNT4, APOA1, CERS3, DCK, PLOD2, MT-ND4L, TIPE3, LRRC47, GPX4, PTGIR, IER3, QPRT, CYP2C9, SMAD3, ETNK1, PRDX1, ANG, COX14, GADD45A, LPIN3, NQO1, NME1-NME2, NT5C, PHGDH, PIGY, TNFRSF11B, GDE1, SLC25A29, NME9, AKR1C3, SCARF1, COX6B1, UQCRC1, MOGS, CAPN2, ACBD5, UPP2, ETFA, PLA2G15, BMP7, HK1, DGKQ, ADORA1, GGPS1, GLUD2, PIK3IP1, RLIG1, PGK1, ABCD3, PRKCD, PPP3CB, ACBD3, IRS2, INMT, NR1H3, CYP27A1, COX6A2, ECHS1, ATP7A, MAOA, GOT2, B4GALT3, DIPK2A, DNPH1, G6PD, BDH2, COX8A, FTH1, CACNA1A, GRAMD1C, PLPP3, SCD5, GPD1, LMBRD1, MT-ND3, ACSL5, NDUFAF1, RGS4, LDHAL6B, PI4KB, CMPK1, ACSF3, FGF21, EBP, SLC51B, PRKAG2, NOS3, SDHC, IGF1, MT-ATP6, PSMB4, PPARG, ANXA1, ACADS, SLC7A1, AMPD2, NDUFB9, ACOT12, MTAP, MAP2K6, ELOVL2, NMT2, PRTFDC1, BNIP3L, PCCB, NME6, SLC28A2, NDUFB1, QARS1, NDUFS3, PIKFYVE, SLC38A2, CPT1B, TK2, SLC45A2, ADIPOQ, SHPK, SLC30A10, BRCA1, PLA2G4B, GOLGA7B, MTMR3, CS, CPT1A, ACADM, PIPOX, PPIF, PRKAA2, PDK3, CYC1, ADAM17, NUDT10, DHCR24, SNCA, UBC, CHPT1, BPNT1, GPX2, NDUFV3, PDHX, DLD, SDHA, CD44, GPI, NDUFV1, PTGES, NEU3, MRPL15, HADH, COX7C, PGM1, DARS1, CYP7A1, SDHD
Column: BLOODA_ADV-2025-016155-mmc2.xlsx-Supplemental_table_3-Unnamed_25

Genes (193): SLC7A10, RARS1, UCK1, NDUFAF2, COX7A2L, SLC25A38, IRS2, GAPDHS, EFNA5, ITLN1, HYKK, PPARGC1A, PLA2G4E, COX16, ACAD10, MT-ND5, CACNA1C, RAB3GAP1, HDAC4, GPX3, DAGLA, HGD, NR1H3, PSAT1, NME2, GLA, APOA2, COX6B1, PIK3C2A, NUDT12, MGLL, PIP4K2A, MTRR, PDGFD, HADHA, ETNK2, S100A9, BOK, CYBA, HMGCR, MCAT, BTK, FOXRED1, FBP1, ATPSCKMT, COX6A1, MAGI3, SGMS1, BST1, KMO, RHOA, GH1, SLC18A2, ACSL4, NUDT11, PRKAG3, MT-ND1, SLC7A11, SUCLG1, PIGZ, MTTP, B4GALT4, DDAH1, ADAM9, TRIAP1, PLA2G4A, MTMR4, MARS1, PTGDR, CCN1, SORL1, GLUL, SLC45A3, CTPS1, PTGIS, PPARA, MPV17, NDUFS5, SOD2, SOAT1, CYP4F22, CYP2U1, TALDO1, CDIPT, CYP2E1, PGM2L1, UQCRC1, PGM2, APOA1, GDPD1, ABCD4, NDUFV2, ACSL1, DHFR, SLC7A7, LPL, LYRM7, ACOT2, INS, ACBD6, PLPP3, GATM, CTNNBL1, PRPS1, CPT2, B3GNT7, NR1H4, BPNT2, NEU4, MAOB, HEXA, HK2, LDHB, EDN1, ID3, SFXN1, SRC, SUOX, GRIN2C, CTH, APIP, PPP3CC, CERS4, DHCR7, CAMKK2, PDK4, ACAA1, NME7, TAT, TRMT5, MRM2, CYCS, PGK2, ETFB, CYP4A11, FOXA2, DGKZ, AGXT2, UGP2, DALRD3, SDS, AMPD3, MDH2, MRPL12, GNAI2, OAT, SSTR4, PARP9, SDHB, ACOT11, FTL, CRY2, DCT, RAB27A, CYBB, OGDH, OCLN, MT-CO2, AKR1C1, ST6GALNAC4, CYP3A4, PDPR, HES1, RIPK3, COX8C, MIF, SLC28A3, NT5C1A, CPNE1, PIK3R1, IL6ST, PLA2G2E, COX8A, TKT, PRNP, EHHADH, MAP2, NDUFB8, GLCE, GPAA1, NDUFB10, FAH, NTMT1, MTMR3, TGM2, PDK1, GHSR, PSMB5, ECH1, ELOVL3, PECR, DCTD, ACSL5
Column: BLOODA_ADV-2025-016155-mmc2.xlsx-Supplemental_table_3-Unnamed_26

Genes (193): MRPL13, APOA2, NDUFV1, MRPL12, CAPN2, EGF, PHYH, S100A8, C3, GK, MTMR6, SFXN2, TXNRD2, MT-ND6, PIEZO2, BID, PRODH, HIF1A, ANGPTL3, SUCLG1, PLA2G10, IL10, CERS5, DBH, MOGAT1, PPARGC1B, RGN, CYC1, SGMS2, MARS2, MAPK14, HADH, NT5C1B, SDHC, XDH, ABCG1, PIK3R2, DCTPP1, CYBA, MT-CO3, ACSL3, NR1I2, SCD5, NPC2, NT5C, ALDH7A1, STAB1, MTMR4, PMP2, CERKL, UCK2, NDUFB11, ACSL6, HK3, INSR, MRPL3, CDS1, ERRFI1, ITLN1, NKX3-1, TDO2, DDAH1, NME1, IDO1, DPEP1, SLC32A1, IGFBP3, AKR1C2, PRKCA, GNAI3, EBP, VSIR, CREBBP, PTGIS, LDHC, STC2, PLA2G4B, AKR1C3, POR, ABHD3, NME3, SDK2, NDUFS4, SDHD, SDSL, ACBD7, COX18, NUDT13, MPC1, GDPD3, COX5A, ADAMTS13, PIK3C2B, NUP93, PLA2G5, CYP3A43, PID1, ST6GALNAC5, PTGR1, PNLIPRP2, TSFM, FTMT, PLA2G4A, SREBF1, GOT1, PSPH, HIBCH, PIP4K2B, GPLD1, HMOX1, RNF213, FOXRED1, SLC29A1, SHH, MAT1A, COX8C, MTFMT, FTCD, SLC7A11, PTGR3, PPARD, NDUFB7, GNPAT, OPN3, SHMT1, APOA4, B4GALT5, HEXB, NUDT12, PINK1, PLA2G12B, FOXK1, HMGCS1, ENDOG, B4GALNT2, ETFDH, NR1H4, PDK2, DAGLB, NDUFAF3, GPX4, GATC, METTL2B, ARG1, DGAT1, GLS, CPNE3, COX6A2, TKTL1, SYK, CBR1, MICOS13, HADHB, NKG7, MST1, TST, HPD, SLC25A1, NTMT2, PSMB6, CTPS2, MT-ND2, SOD3, GRIN2D, HSPB6, CALM3, APOC3, UGP2, KYAT1, IGFBP1, PPA2, CYP4A22, ALDOC, APRT, GLB1, HMGCS2, TPI1, KLF15, PTGER2, DDAH2, TCF7L2, PRKAR1A, ACOT1, TIGAR, CACNA1D, RPL10, NDUFS2, NNMT, CYP4F3, PDHA1, GIP, COX6C, PLPP4
Column: BLOODA_ADV-2025-016155-mmc2.xlsx-Supplemental_table_3-Unnamed_27

Genes (191): ALDOB, GOT2, NUDT17, SLC27A6, CCN6, PPT1, OSBP, NT5M, PTX3, ANGPTL4, TRIB3, SDHD, HADHA, ELOVL6, TXNRD1, PDK3, TRPV1, PLPP5, PTPN13, MRPS14, ST6GALNAC6, TH, PDF, GPC3, DDC, CPNE6, PRDX6, ETHE1, PPP3CA, GRIN3A, SLC4A7, GK2, CYP4F8, SLC25A10, SYK, IL4I1, NR1I3, GPCPD1, MRI1, ADCY1, PIP4K2C, S100Z, PRODH2, FOXK2, MT-ND3, TSTD1, SLC36A1, GPX6, MAPK14, KYAT3, HHAT, PRKCB, NUP50, MPC2, KLF15, IDO2, TXN2, PLCB1, SGPL1, MTMR7, ACAD11, ACSL5, SLC7A2, INSIG2, RIDA, ATIC, HIGD1A, CASP3, APOB, SFXN3, COX6B1, CAV1, FDX1, NMB, COG2, ACOX1, STAB2, DGAT2, EDN1, PRKAR1B, HK1, NME4, MOGAT2, CPT1A, GPAM, UCKL1, NDUFB6, MIF, CPT1C, PLA2G4C, PTGR2, GAPDH, PTGS2, NDUFS3, B4GALT1, EGFR, GLA, SARDH, GLB1L, APOA4, SLC25A44, ZNF277, COX19, CDS2, SLC29A2, CACNA1E, PRKAR2B, RXRA, MTMR9, CERS6, SNCA, DCK, DHFR2, APOC1, HMGCS2, SCP2, ACER1, PLA2G6, ARG2, PHKG2, CAPN2, DDAH2, ACSL6, RNF41, UQCRC2, PIK3R3, GFER, CYP1A1, GRB2, TKTL2, TPD52, B4GALT6, OSBPL8, ACSL4, PSMB7, MTRFR, PIK3C2G, ABCG2, CAMK2A, EPHA5, APOD, MRPL44, CYC1, ICAM4, ACOT12, MDH1, GLS2, PTAFR, MRPL11, SMIM22, NUDT13, NDUFB2, NDUFS1, NLN, LDHD, DGLUCY, TKT, PRKCD, NARS1, CYCS, PDHA2, C1QTNF4, NDUFAF4, CYP7A1, NR4A3, SORBS1, SHMT2, NR1I2, FABP2, PDHB, CERS1, PPA1, CYP3A5, BLOC1S1, DDHD1, TGFBR3, IRS1, PPARG, COX7A1, HTR2A, METTL6, AKR1C3, ID3, LRPPRC, NDUFA10, RPL10A, ACOT8, GCH1, F2, MIPEP, NT5C2
Column: BLOODA_ADV-2025-016155-mmc2.xlsx-Supplemental_table_3-Unnamed_28

Genes (188): PRKAR2A, MTMR8, ERBB2, PPP3CB, FDFT1, HK2, KYNU, CD177, ATP1B1, RAC1, CYP4A11, PCCA, PC, SLC2A10, NT5E, GPT, MTNR1A, ILDR1, PSMB8, CDIPT, BNIP3, DLD, GCLC, SDS, ALDOA, UMPS, CACNA2D2, ATOX1, ACSL4, HSD17B7, CITED4, RAB27A, DGUOK, TBPL1, B4GALT2, BCR, PLA2G4D, NME5, RPL10L, CPNE7, SCLY, GCSH, SLC16A1, GLUD1, HIGD2A, NDUFB10, CERT1, SGPP1, AGT, OSBPL2, FOXO1, GSR, PNPT1, ANK1, MSRA, ASL, ERN1, LEP, CYCS, COX7A2, MRPS16, GRIN3B, MT-ND4, SLC35B2, MOGAT3, MIF, NDUFB3, ANGPTL8, TCN2, ACER2, CPT1B, LCMT1, NDUFAF6, IRS2, ZNF430, GPIHBP1, SUCLA2, HBA1, PDHX, NOS2, PLPP6, GLTP, NARS2, CEL, GRIN1, APOC2, VCP, NR1H4, PLA2G7, THAP4, UQCC2, PLA2G10, MDH2, NNMT, APOA5, FABP5, PMAIP1, MRPS2, PDHB, PIP4P1, NUDT15, CHCHD10, UQCRC1, PPARA, TALDO1, SLC36A2, CYP3A7, CPT1A, SLC7A3, PXN, TICAM1, PDK4, TP53, ABHD2, HADHB, VEGFA, NDUFA11, MDH1, RGN, NR1I3, DCTD, SLC11A1, TYRO3, GLA, SLC25A17, GPAT2, DDHD2, GFM1, MT-CO1, CERS2, CYP8B1, GAPDHS, STOM, ACSL5, HSP90AA1, MMP3, CANT1, NT5M, COX6C, PIK3R4, AVPR1A, AKR1C4, ST8SIA1, CEPT1, PRKCD, APOE, CAT, COX8A, ACSL3, ADCY2, MMACHC, FAH, ACOX3, UQCRC2, ACAD10, DGAT2, DDO, PIK3R1, BAX, QPRT, GRB10, NDUFA9, NDUFA1, IER3, OAZ3, IL4I1, DHODH, TRMT11, PTAFR, TXN2, PLA2G2C, ABCG4, PTGS1, GNPAT, SLC25A11, PPM1A, PIK3C3, EHD1, AKAP8, PPARG, TKTL1, THBS1, HHATL, APOC1, SPART, MEF2A, COX20, NDUFS2
Column: BLOODA_ADV-2025-016155-mmc2.xlsx-Supplemental_table_3-Unnamed_29

Paper: PMC12874316 (part 2 of 7)
